Source: Rummagene, which extracts columns of genes from supplementary tables. Genes are given as human symbols even where the study used another organism, and not in the table's order.

Genes (6): SDC3 SDC4 HPRT1 SDC2 SDC1 PCNA
Column: phy20003-e12553.nxml--Gene
Caption: ProbeLibrary Assay Design Center (ProbeFinder version 2.35) with an intron-spanning assay, as described in **Table 2**  qPCR primer sets for Sema3A, SDC1–4, and references(A) For mouse genes (Figs. 5)Sema3ASDC1SDC2SDC3SDC4HPRTβ-actin(B) For rat genes (Figs. 1 and 6)PCNA

Paper: PMC4600393
